Paper: PMC11148201
Gene lists read by software from the paper's tables and supplementary files (Rummagene). Names were converted to human gene symbols, whatever the organism studied; row order is not kept.

Column: 41598_2024_63368_MOESM2_ESM.docx-3-Probe
Genes (49): ACTA2 C1QTNF3 COL10A1 COL11A1 COL1A1 COL1A2 COL3A1 COL5A1 COL5A2 COL6A2 COL6A3 COMP CRISPLD2 CTSK DCN EDNRA EPYC FAP FBN1 FN1 GLT8D2 GREM1 INHBA ITGBL1 LGALS1 LOX LOXL2 LUM MMP11 MMP2 NID2 NUAK1 OLFML2B PCOLCE PLAU POSTN PRRX1 RAB31 RCN3 SERPINF1 SFRP4 SPARC SPOCK1 SUGCT SULF1 THY1 TIMP3 TMEM158 VCAN
